Paper: PMC11458754 (part 2 of 2)
Gene lists read by software from the paper's tables and supplementary files (Rummagene). Names were converted to human gene symbols, whatever the organism studied; row order is not kept.

Column: 41467_2024_53104_MOESM3_ESM.xlsx-Supplementary_Data_7-Unnamed_6
Genes (1198): A1BG, A2M, ABCA1, ABCC5, ABCG1, ABHD15, ABHD5, ABI3, ACAP1, ACP2, ACSL1, ACTB, ACTG1, ACTN1, ACVRL1, ADA, ADAM19, ADAM28, ADAP2, ADGRE1, ADGRE2, ADGRE5, ADGRG5, ADGRG6, ADISSP, AEBP1, AFF3, AGTRAP, AHI1, AHNAK, AIF1, AIM2, AKR1B1, ALB, ALDH1A1, ALDH2, ALG2, ALOX5AP, ANKH, ANKRD11, ANKRD12, ANKRD36C, ANPEP, ANTXR2, ANXA1, ANXA6, AP1S2, AP2A1, AP2A2, APEX1, APLP2, APOBEC3A, APOC1, APOE, APP, AQP9, ARF6, ARGLU1, ARHGAP26, ARHGAP5, ARHGAP9, ARHGEF12, ARID1B, ARID3A, ARL4C, ARL6IP1, ARMH1, ARPC5L, ASAH1, ASAP1, ASB2, ASF1B, ASGR1, ASIP, ASPH, ATAD2, ATAD5, ATF3, ATG101, ATP13A2, ATP1A1, ATP1B1, ATP2A3, AXL, B2M, B4GALT1, BAG1, BASP1, BATF3, BCAM, BCL11A, BCL2A1, BCL6, BCL7A, BID, BIN2, BIRC3, BLNK, BLOC1S6, BLVRB, BST1, BST2, BTG1, BTG2, BTLA, C11orf21, C11orf58, C12orf57, C12orf75, C19orf38, C1QA, C1QB, C1QBP, C1QC, C1orf21, C1orf54, C2, C3AR1, C5AR1, C6orf62, CACNA2D3, CACYBP, CADM1, CALHM6, CALM3, CALR, CAMK2D, CANX, CAPG, CARD11, CARD16, CARHSP1, CASP1, CAST, CAT, CBFA2T3, CBX6, CCDC186, CCDC50, CCDC88A, CCL3, CCL3L1, CCL4, CCL4L2, CCL8, CCND1, CCNY, CCR1, CCSER1, CD14, CD163, CD164, CD1C, CD1E, CD209, CD2AP, CD300E, CD300LF, CD320, CD36, CD37, CD38, CD4, CD40, CD44, CD48, CD52, CD55, CD59, CD5L, CD63, CD68, CD74, CD79B, CD81, CD82, CD83, CD84, CD9, CD93, CD99, CDA, CDC42EP3, CDCA7, CDCA7L, CDH23, CDH5, CDK2AP1, CDK2AP2, CDKN1C, CDKN2D, CDT1, CDYL, CEBPB, CEBPD, CENPK, CENPM, CENPX, CERS6, CETP, CFD, CFP, CHAF1A, CHCHD2, CHD9, CHEK1, CHML, CHMP5, CHST12, CIB2, CIITA, CIRBP, CISD2, CITED2, CKAP4, CKB, CKLF, CKS1B, CLEC10A, CLEC12A, CLEC4C, CLEC4E, CLEC9A, CLIC2, CLIC3, CLN8, CLNK, CLSPN, CLTC, CMKLR1, CMTM6, CNDP2, CNIH4, CNN2, CNP, CNPY3, COBLL1, COLGALT1, COMMD6, COMT, COQ7, CORO1A, CORO1B, CORO1C, COTL1, COXFA4L3, CPM, CPNE3, CPVL, CR1, CREB5, CREG1, CRYL1, CRYM, CSF1R, CSF2RB, CSF3R, CSK, CSRP1, CST3, CSTA, CSTB, CTSA, CTSB, CTSC, CTSD, CTSH, CTSL, CTSS, CTSZ, CUEDC1, CUX2, CX3CR1, CXCL10, CXCL12, CXCL16, CXCL2, CXCL3, CXCL8, CXCR3, CXCR4, CXXC5, CYB561A3, CYB5R3, CYFIP1, CYFIP2, CYP1B1, CYP46A1, CYSLTR1, CYTH4, CYTIP, DAAM1, DAB2, DAD1, DAPP1, DBI, DBN1, DCK, DCPS, DCTPP1, DDAH2, DDIT4, DDX24, DDX5, DEK, DENND1B, DERL3, DHFR, DHRS3, DHRS7, DHTKD1, DIPK2A, DMXL2, DNAJB1, DNAJB9, DNAJC7, DNAJC9, DNASE1L3, DNMT1, DNPH1, DPP7, DRAP1, DRD4, DSE, DST, DSTN, DUSP1, DUSP2, DUSP5, DUSP6, DUT, DYNLT1, EBI3, EDEM1, EEF1B2, EGLN3, EGR1, EGR2, EIF4A3, ELOB, EMB, EMP3, ENHO, ENO1, ENPP1, ENSA, EPAS1, EPB41L2, EPB41L3, EPHA2, EPHB1, ERCC1, EREG, ERGIC2, ERH, ERN1, ERP29, ETNK1, ETS1, ETV5, ETV6, EVA1B, EVI2A, EVI2B, EVL, EXT1, EZH2, FABP3, FABP5, FAM110A, FAM111B, FBXL5, FCER1A, FCER1G, FCGR2B, FCGR3A, FCGRT, FCHO2, FCHSD2, FCN1, FCN3, FDPS, FEN1, FERMT3, FEZ1, FEZ2, FGR, FKBP1B, FKBP2, FLNA, FLNB, FLT3, FMNL2, FMNL3, FNBP1, FNIP2, FOLR2, FOLR3, FOS, FOSB, FOSL2, FPR1, FPR3, FRMD4A, FRMD4B, FTL, FUCA1, FUT7, FXYD6, G0S2, G3BP2, GAA, GADD45B, GAPDH, GAPT, GAS6, GATM, GBP1, GCA, GCH1, GCNT1, GCSAM, GFRA2, GGA2, GGCT, GGNBP2, GIMAP7, GINS2, GLIPR2, GLUL, GMNN, GNA15, GNAS, GNG7, GNL3, GNPDA1, GNS, GPAT3, GPATCH11, GPBAR1, GPCPD1, GPM6B, GPNMB, GPR137B, GPR157, GPR183, GPR34, GPR65, GRAMD1B, GRN, GSN, GSTP1, GTF3A, GYPC, GZMB, H2AZ1, H2AZ2, H3-3A, H4C3, HCK, HDAC9, HEBP2, HELLS, HERPUD1, HES4, HIGD1A, HINT1, HLA-A, HLA-DMA, HLA-DMB, HLA-DOB, HLA-DPA1, HLA-DPB1, HLA-DQA1, HLA-DQA2, HLA-DQB1, HLA-DRA, HLA-DRB1, HLA-DRB5, HLA-E, HMGA1, HMGB1, HMGB2, HMGN1, HMGN2, HMOX1, HNMT, HNRNPAB, HNRNPF, HPRT1, HS3ST3B1, HSBP1, HSD17B11, HSP90AB1, HSP90B1, HSPA5, HSPD1, ICAM1, ICAM2, ICAM3, ID2, ID3, IDH2, IDH3A, IDO1, IDS, IER3, IER5, IFI27, IFI44L, IFIT1, IFIT2, IFITM2, IFITM3, IFT20, IFT74, IGF1, IGFBP4, IGFLR1, IGSF6, IKZF1, IL10RA, IL17RA, IL18, IL18R1, IL1B, IL1R2, IL2RG, IL3RA, INPP4A, INTS6, IQGAP1, IRAK3, IRF2BP2, IRF4, IRF7, IRF8, IRS2, ISG15, ITGAD, ITGAL, ITGAM, ITGAV, ITGB5, ITGB7, ITLN1, ITM2B, ITM2C, ITPR2, ITSN1, JCHAIN, JPT1, KCNK17, KCNK6, KCNMA1, KCTD5, KIF16B, KIF5B, KIRREL3, KLF2, KRT10, KRT5, LAIR1, LAMP1, LAMP2, LAMP5, LCNL1, LDHA, LDHB, LFNG, LGALS2, LGALS3, LGALS3BP, LGALS8, LGMN, LILRA1, LILRA4, LILRA5, LILRB1, LILRB2, LILRB4, LILRB5, LIPA, LMAN1, LMNA, LMNB1, LPP, LPXN, LRP1, LRRC25, LRRC26, LRRCC1, LRRK2, LSM4, LSM5, LSM6, LSP1, LST1, LTA4H, LTB, LTC4S, LTK, LY6E, LY9, LY96, LYN, LYPD2, LYSMD2, LYST, LYVE1, LYZ, MAD2L1, MAF, MAFB, MANF, MAP1A, MAP2K6, MAPKAPK2, MAPKAPK3, MARCKS, MARCKSL1, MARCO, MBD2, MCEMP1, MCL1, MCM2, MCM3, MCM4, MCM5, MCM6, MCM7, MCOLN1, MCOLN2, MDFIC, MDM4, MDN1, ME1, MEGF9, MERTK, METTL9, MFSD1, MGST1, MIF4GD, MKNK1, MLEC, MMD, MNAT1, MNDA, MPP1, MRC1, MRC2, MRPL36, MS4A4A, MS4A6A, MS4A7, MSH6, MSN, MSR1, MSRB1, MT-ATP6, MT-CO1, MT-CO3, MT-CYB, MT-ND1, MT-ND2, MT-ND3, MT-ND4, MT-ND4L, MT-ND5, MT1E, MT1G, MT1X, MT2A, MTPN, MTSS1, MX1, MXD1, MYADM, MYBL2, MYL12A, MYO1E, MYO1G, MYO9A, MZB1, MZT2A, MZT2B, N4BP2, N4BP2L1, NAAA, NABP1, NAMPT, NAP1L1, NASP, NCEH1, NCF1, NCF2, NCKAP1L, NCOA7, NDRG2, NDST3, NDUFV2, NEK8, NET1, NEURL1, NFATC2IP, NFIC, NFIL3, NFKBIZ, NGLY1, NHP2, NIBAN1, NIBAN3, NINJ1, NIPA2, NLRP3, NME1, NME4, NOP56, NOPCHAP1, NOTCH4, NPC1, NPC2, NPL, NPM1, NR1H3, NR3C1, NRARP, NRG1, NRGN, NRIP1, NRP1, NRP2, NSMCE3, NUCB2, NUCKS1, NUCLEOLIN, NUDT1, NUDT5, NUP214, OAS1, OCIAD2, ODC1, OFD1, OGT, OPN3, ORC6, OST4, OSTC, OTUD1, P2RY13, P2RY14, P4HA1, P4HB, PA2G4, PACSIN1, PADI4, PAFAH2, PAG1, PAICS, PAIP1, PAQR4, PARK7, PARP10, PAWR, PAXX, PCLAF, PCNA, PDCD4, PDE4DIP, PDIA4, PDIA6, PDK4, PEBP1, PECAM1, PFKFB2, PGD, PGM2L1, PHACTR1, PHACTR2, PHB1, PHEX, PILRA, PKIB, PKM, PKN1, PLA2G15, PLAAT3, PLAC8, PLAGL2, PLAUR, PLBD1, PLCD1, PLD3, PLD4, PLEK, PLEKHM3, PLIN2, PLP2, PLTP, PLXNA4, PMAIP1, PMEPA1, PNISR, PNMA1, PNN, POLB, POU2F2, PPA1, PPIA, PPIB, PPM1G, PPM1J, PPM1K, PPP1R10, PPP1R14B, PPP1R15A, PPP1R2, PPT1, PRCP, PRDX1, PRELID1, PRKCB, PRMT9, PRNP, PROC, PRXL2A, PSAP, PSIP1, PSTPIP1, PTCRA, PTGDS, PTGES3, PTK2, PTMA, PTMS, PTP4A2, PTPN6, PTPRC, PTPRE, PTPRJ, PYGL, QPCT, QPRT, RAB10, RAB11FIP1, RAB20, RAB27A, RAB29, RAB3IL1, RAB7B, RABAC1, RABGAP1L, RAC2, RAD51AP1, RAN, RANBP1, RAP1B, RAP1GDS1, RASD1, RASGRP2, RBP7, REPIN1, RETN, RFLNB, RGCC, RGL1, RGS1, RGS10, RGS19, RGS2, RHEX, RHOB, RHOBTB1, RHOC, RHOG, RIPOR2, RNASE2, RNASE6, RNASEH2B, RNASET2, RND3, RNF5, RPA3, RPL10A, RPL14, RPL22L1, RPL23A, RPL27A, RPL3, RPL31, RPL35, RPL36, RPL37, RPL5, RPLP0, RPLP1, RPN2, RPS11, RPS12, RPS14, RPS18, RPS19, RPS21, RPS23, RPS24, RPS26, RPS27, RPS27A, RPS28, RPS29, RPS3, RPS3A, RPS4X, RPS5, RPS6, RPS6KA4, RPS8, RPSA, RRAS, RRBP1, RTN3, RUBCN, RUBCNL, RUNX2, S100A10, S100A11, S100A12, S100A4, S100A6, S100A8, S100A9, S100B, S1PR4, SAP30, SASH1, SAT1, SCAMP5, SCARB2, SCD, SCN1B, SCN9A, SCPEP1, SCT, SDC3, SDCBP, SDF2L1, SDHAF3, SEC11C, SEC61B, SEC61G, SECTM1, SEL1L3, SELENBP1, SELENOF, SELENOP, SELENOS, SELL, SELPLG, SEMA7A, SERPINA1, SERPINB1, SERPINB6, SERPINB9, SERPINF1, SERPING1, SFT2D2, SGK1, SH3BP2, SHD, SHTN1, SIDT1, SIDT2, SIGLEC1, SIGLEC10, SIGLEC11, SINHCAF, SIT1, SIVA1, SLA2, SLAMF7, SLAMF8, SLBP, SLC11A1, SLC15A3, SLC15A4, SLC20A1, SLC24A4, SLC25A37, SLC2A3, SLC2A6, SLC31A2, SLC35E1, SLC35F3, SLC38A1, SLC3A2, SLC40A1, SLC46A1, SLC46A3, SLC7A5, SLC7A7, SLC7A8, SLC9A9, SLCO2B1, SMARCB1, SMC2, SMC6, SMIM14, SMIM3, SMIM5, SMPD3, SMPDL3A, SNRNP25, SNRPB, SNRPD1, SNRPN, SNX18, SNX3, SNX5, SNX6, SNX9, SOCS1, SOD1, SOD2, SORL1, SOX4, SPATS2L, SPCS1, SPCS2, SPCS3, SPI1, SPIB, SPINT2, SPN, SPNS3, SPRED1, SRGN, SRP14, SRP19, SRPRA, SRSF2, SRSF7, SSR3, SSR4, ST3GAL2, ST3GAL4, ST6GALNAC4, STK17A, STK4, STMN1, STOM, STRBP, STXBP2, SUB1, SUCNR1, SULF2, SUSD1, SVIP, SYTL1, TACC1, TACSTD2, TAGLN2, TALDO1, TAMALIN, TAP1, TASL, TATDN3, TAX1BP3, TBC1D10C, TBC1D4, TCF4, TCF7L2, TCIRG1, TCL1A, TCN2, TESC, TGM2, THBS1, TIFAB, TIMD4, TIMP1, TK1, TKT, TLE5, TLR10, TLR7, TMC6, TMCO1, TMED10, TMED2, TMED9, TMEM106C, TMEM109, TMEM123, TMEM14A, TMEM14C, TMEM170B, TMEM176A, TMEM176B, TMEM26, TMEM37, TMEM8B, TMIGD2, TMIGD3, TMPO, TMSB4X, TMT1A, TNF, TNFAIP3, TNFRSF1B, TNFRSF21, TNFSF10, TNFSF13B, TNFSF9, TP53I13, TPM2, TPP1, TRABD, TRAF4, TRAM1, TREM1, TRIM14, TRIM22, TRMT112, TRPV4, TSC22D3, TSPAN13, TSPAN14, TSPAN3, TSPAN33, TSPAN4, TSPO, TSPYL2, TTC3, TUBA1A, TUBA1B, TUBA1C, TUBB, TUBB4B, TUBB6, TUT4, TXN, TXNIP, TYMS, UBE2D1, UBE2D2, UBE2E3, UBE2J1, UBE2S, UCP2, UGCG, UHRF1, UNC119, UNC93B1, UPF2, UPP1, USF2, USP15, UTRN, VAC14, VAMP5, VAMP8, VASP, VAV3, VCAM1, VCAN, VDAC1, VEGFB, VIM, VMO1, VNN2, VOPP1, VSIG4, VSIR, WARS1, WASF2, WDFY4, WSB1, WWP1, XBP1, XCR1, YPEL5, YWHAH, ZBED11, ZBTB7A, ZDHHC17, ZDHHC4, ZFAND5, ZFAT, ZFP36L1, ZFYVE16, ZNF22, ZNF331, ZNF366, ZNF703, ZNF706, ZNRF2, ZRANB2, ZWINT

Column: 41467_2024_53104_MOESM3_ESM.xlsx-Supplementary_Data_8-Unnamed_6
Genes (468): A2M, ACP5, ACSL1, ACTB, ACTG1, ADAM28, ADPGK, AHNAK, AKAP9, AKR1A1, ALOX5AP, ANKH, ANKRD36C, ANXA1, ANXA2, APOBEC3A, APOC1, APOE, AREG, ARGLU1, ARHGAP5, ARHGDIB, ARID1B, ARL4A, ARL4C, ARL5B, ARL6IP5, ARPC1B, ARPC2, ATF5, ATOX1, ATP1B1, ATP1B3, ATP2B1, ATP5F1A, ATP5F1B, ATP6AP1, ATP6V0A1, AXL, BAG3, BCL2A1, BCL6, BLVRB, BST2, BTG1, BTG2, C11orf96, C1QA, C1QB, C1QC, C1orf162, C3AR1, C5AR1, CALHM6, CALM1, CALM3, CALR, CAPG, CCL2, CCL3, CCL4, CCL4L2, CCL8, CCND1, CCNG2, CCNL1, CCR1, CCT5, CD163, CD164, CD1C, CD209, CD300E, CD36, CD52, CD55, CD5L, CD63, CD68, CD72, CD81, CD83, CD9, CDKN1A, CDKN1B, CEBPA, CEBPB, CEBPD, CETP, CFLAR, CHD2, CHMP1B, CIITA, CLEC4E, CLK1, CLN8, CLTA, CORO1A, COTL1, COX8A, CPPED1, CREG1, CRIP1, CSF2RA, CST3, CTSB, CTSC, CTSD, CTSH, CTSL, CTSZ, CXCL12, CXCL16, CXCL2, CXCL3, CXCL8, CXCL9, CXCR4, CYTIP, DAB2, DDIT4, DDX17, DDX3Y, DNAJA4, DNAJB1, DNASE2, DNPH1, DUSP1, DUSP2, DUSP5, EEF1A1, EEF1B2, EGFL7, EGR1, EGR2, EIF2AK2, ELF1, ENO1, EPB41L2, ERN1, ETNK1, ETS2, FABP5, FCER1A, FCER1G, FCGR1A, FCGR2A, FCGR3A, FCGRT, FCN1, FCN3, FGL2, FGR, FKBP5, FLNA, FOLR2, FOLR3, FOS, FOSB, FOSL2, FRMD4A, FTL, FUCA1, FXYD6, G0S2, GABARAP, GADD45B, GAPDH, GBP1, GFRA2, GLUL, GNA13, GPBP1, GPNMB, GPR157, GPR183, GPX4, GRN, GSN, GYPC, HBEGF, HCAR2, HCLS1, HCST, HIF1A, HLA-A, HLA-B, HLA-C, HLA-DQA1, HLA-DQA2, HLA-DRA, HLA-DRB1, HLA-DRB5, HLA-E, HMOX1, HNRNPU, HSP90AA1, HSP90AB1, HSPA1A, HSPA1B, HSPA6, HSPB1, HSPD1, HSPE1, HSPH1, ID3, IDH2, IER2, IER3, IER5, IFI30, IFI44L, IFI6, IFIT1, IFIT2, IFIT3, IFITM2, IFITM3, IL10RA, IL18, IL1B, IL1R2, IL4I1, INSIG1, IRF1, ISG15, ITLN1, ITSN1, ITSN2, JMJD1C, JOSD1, JUN, JUNB, JUND, KCNMA1, KDM6B, KLF13, KLF2, KLF4, KLF6, KMT2E, LAG3, LAMTOR1, LAP3, LGALS1, LGALS2, LGALS3, LGMN, LILRB4, LILRB5, LIPA, LITAF, LMNA, LPP, LTB, LY6E, LYST, LYVE1, LYZ, MAF, MARCO, MAT2A, MCL1, MDM4, MEF2C, MFSD1, MGLL, MIDN, MLEC, MNDA, MPEG1, MRC1, MS4A4A, MS4A6A, MT-ATP6, MT-CO1, MT-CO3, MT-CYB, MT-ND1, MT-ND4, MT-ND5, MT1X, MT2A, MTDH, MXD1, MYADM, MYC, NAIP, NAMPT, NDUFC2, NFKBIA, NFKBIZ, NIBAN1, NKTR, NLRP3, NMRK1, NPL, NR4A1, NR4A2, NR4A3, NRBF2, OAS2, OAZ1, OTOA, OTUD1, OXA1L, P4HB, PDIA3, PDK4, PFKFB3, PFN1, PHF20, PKIB, PKM, PLA2G7, PLAUR, PLD3, PLIN2, PLTP, PNISR, PNRC1, PPA1, PPM1N, PPP1R15B, PRDX1, PRELID1, PRNP, PSMA5, PSMA7, PSMB8, PSMD4, PSME1, PSME2, PTAFR, PTGS2, PTPRC, RAB11FIP1, RAB32, RACK1, RAN, RBPJ, RCAN1, REL, RGCC, RGL1, RGS1, RGS2, RHOB, RICTOR, RIPOR2, RNASE6, RND3, RNF144B, RNH1, RPL10, RPL10A, RPL13A, RPL15, RPL23, RPL3, RPL30, RPL34, RPL36A, RPL39, RPL4, RPL5, RPL7A, RPLP0, RPS10, RPS2, RPS21, RPS26, RPS3, RPS3A, RPS4X, RPS4Y1, RPS5, RPSA, RSAD2, RSRP1, RUBCNL, S100A10, S100A12, S100A4, S100A6, S100A8, S100A9, SAMSN1, SAP30, SAT1, SDC3, SELENOP, SELENOW, SEMA4A, SERPINB9, SF1, SGK1, SIAH2, SIGLEC11, SLC11A1, SLC1A3, SLC1A5, SLC20A1, SLC25A3, SLC25A37, SLC25A6, SLC2A3, SLC40A1, SMAP2, SOCS3, SOD2, SPATS2L, SRGN, SRRM2, SRSF7, STAT1, STAT2, STK17B, STK4, TAMALIN, TAP1, TCOF1, TECR, TET2, THBS1, TIMD4, TIMP1, TMED9, TMEM176B, TNF, TNFAIP8, TREM2, TRIB1, TRIM22, TRIM38, TRPS1, TSC22D3, TSPAN4, TSPO, TSPYL2, TUBA1A, TUBA1B, TUBB, TUBB4B, TWF2, TXN, TXNIP, TYMP, UBB, UBC, UPF2, UQCRFS1, USP15, VAMP5, VCAM1, VCAN, VCP, VEGFA, VEGFB, VIM, VMP1, XAF1, YBX1, ZFAND2A, ZFP36, ZFP36L1, ZFYVE16, ZNF703

Column: 41467_2024_53104_MOESM3_ESM.xlsx-Supplementary_Data_9-Unnamed_6
Genes (318): ABHD17A, ACTN1, ADGRG1, ADRB2, AIF1, ALOX5AP, ANXA1, AOAH, APMAP, AQP3, ARID5B, ARL4C, ASB2, ASCL2, ATP1B1, BATF, BCL2, BIN2, BIRC3, BTG2, C12orf75, C1orf162, C1orf21, CARD16, CCL20, CCL3, CCL3L1, CCL4, CCL4L2, CCL5, CCR6, CCR7, CD160, CD247, CD27, CD300A, CD320, CD4, CD40LG, CD52, CD55, CD6, CD63, CD69, CD7, CD74, CD82, CD8A, CD8B, CDC25B, CEBPD, CEP78, CES1, CKLF, CLIC3, CMC1, CORO1B, COTL1, CRTAM, CST7, CTLA4, CTSB, CTSW, CX3CR1, CXCR3, CXCR6, DDIT4, DNPH1, DPP4, DSTN, DTHD1, DUSP1, DUSP2, DUSP4, EEF1A1, EEF1B2, EFHD2, EGR1, EIF3E, EMP3, EOMES, ERN1, ETV7, FCGR3A, FCMR, FGFBP2, FLNA, FOS, FOXP1, FOXP3, FXYD5, GADD45A, GADD45G, GBP2, GLRX, GNLY, GPR171, GPR183, GZMA, GZMB, GZMH, GZMK, GZMM, HLA-DMA, HLA-DQA1, HLA-DQB1, HLA-DRA, HLA-DRB1, HOPX, HSPA6, ICA1, ICOS, ID3, IFITM2, IFNG, IFNGR1, IKZF2, IL18RAP, IL2RA, IL32, IL6ST, IL7R, ITGA1, ITGB1, JAML, KLF2, KLF3, KLRB1, KLRC1, KLRC2, KLRD1, KLRF1, KLRG1, LAG3, LAIR2, LDHB, LDLRAP1, LEF1, LGALS1, LGALS3, LIMS1, LITAF, LST1, LTB, LTK, LYAR, LYST, MAF, MAL, METTL8, MYBL1, MYC, MYO1G, NABP1, NACA, NAMPT, NCF4, NCOR2, NCR3, NDFIP1, NFKBIA, NKG7, NOSIP, NPM1, NR3C1, NR4A2, ODF2L, PABPC1, PAG1, PATL2, PBXIP1, PDE3B, PHACTR2, PHLDA1, PIK3IP1, PIK3R1, PIM2, PIM3, PKM, PLAC8, PLEK, PLP2, PMAIP1, POU2F2, PPP1R15A, PPP2R5C, PRDM1, PRF1, PRKCA, PRMT2, PRR5, PRSS23, PTGER4, PTMS, RACK1, RAP1B, RBPJ, RCAN3, RGCC, RGS1, RGS10, RIPOR2, RORA, RPL10A, RPL11, RPL12, RPL13, RPL14, RPL18, RPL18A, RPL19, RPL21, RPL22, RPL23, RPL24, RPL29, RPL30, RPL31, RPL32, RPL34, RPL35A, RPL36, RPL36A, RPL37, RPL38, RPL39, RPL4, RPL5, RPL7, RPL9, RPLP0, RPLP1, RPLP2, RPS10, RPS11, RPS12, RPS13, RPS14, RPS15A, RPS16, RPS17, RPS18, RPS20, RPS21, RPS23, RPS25, RPS26, RPS28, RPS3A, RPS4X, RPS4Y1, RPS5, RPS6, RPS8, RPS9, RPSA, RTKN2, S100A10, S100A11, S100A4, S1PR1, S1PR5, SAMD3, SARAF, SATB1, SCML4, SELL, SELPLG, SERINC5, SH2D1A, SH3BGRL3, SH3YL1, SLAMF1, SLC4A10, SMCO4, SOCS3, SPOCK2, SPON2, SPRY1, SSBP3, STAM, STAT1, SUSD3, SYNE1, SYNE2, TBC1D4, TBX21, TCF7, TGFBR3, TIGIT, TIMP1, TLK1, TMEM123, TMIGD2, TNF, TNFAIP3, TNFRSF18, TNFRSF1B, TNFRSF25, TNFRSF4, TPST2, TPT1, TRABD2A, TRADD, TTC38, TXK, TXNIP, TYMP, TYROBP, UCP2, VCL, VIM, XBP1, XCL1, XCL2, ZBTB16, ZEB2, ZNF683

Column: 41467_2024_53104_MOESM3_ESM.xlsx-Supplementary_Data_10-Unnamed_6
Genes (439): ACTB, ACTG1, ACTN4, ADD3, ADGRG1, AHNAK, AIF1, ALB, ALOX5AP, ANAPC16, ANP32A, ANXA1, ANXA2, APOBEC3G, ARHGAP9, ARID5B, ARPC1B, ARPC5L, ASAP1, ASB2, ASPH, ATM, ATP5F1E, BATF, BBC3, BHLHE40, BLOC1S1, BRD2, BTG1, C1orf162, C1orf56, CALM3, CAMK1, CAPZB, CCL20, CCL3, CCL3L1, CCL4, CCL4L2, CCL5, CCNG2, CCNL1, CCR7, CD160, CD2, CD226, CD27, CD28, CD300A, CD3D, CD4, CD40LG, CD52, CD55, CD6, CD63, CD69, CD7, CD74, CD82, CD83, CD8A, CD8B, CD99, CDC25B, CEBPD, CFL1, CHST12, CITED2, CKLF, CLIC1, CLNK, CMC1, CMTM6, CNN2, CNOT6L, COL6A2, CORO1A, CORO1B, COTL1, CREBZF, CRIP1, CSF1, CSRNP1, CST7, CTLA4, CTSB, CTSC, CTSW, CX3CR1, CXCR3, CXCR4, CXCR6, CYCS, CYTIP, DDIT4, DDX17, DDX3X, DDX3Y, DGKD, DNAJA1, DNAJA4, DNAJB1, DNAJB4, DNPH1, DOK2, DPP4, DUSP1, DUSP2, DUSP4, DUSP5, DYNLL1, EFHD2, EGR1, EGR2, EIF1, EIF4A1, EML4, ERN1, ETS1, ETV7, EZR, FABP5, FAM89B, FCGR3A, FCRL6, FGFBP2, FLNA, FOS, FOSB, FOXP1, FOXP3, FTH1, FYB1, GADD45A, GADD45B, GADD45G, GAPDH, GBP1, GBP2, GBP5, GIMAP4, GLIPR1, GLRX, GNAS, GNLY, GNPTAB, GOLIM4, GPR171, GPR174, GPR183, GPR65, GRAP2, GSTP1, GZMB, GZMH, GZMK, H2AX, H4C3, HLA-A, HLA-B, HLA-C, HLA-DPB1, HLA-DQA2, HLA-DQB1, HLA-DRA, HLA-DRB1, HLA-E, HLA-F, HNRNPU, HOPX, HSP90AA1, HSPA1A, HSPA1B, HSPA6, HSPA8, HSPB1, HSPD1, HSPH1, ICOS, ID2, IER2, IER5, IFITM1, IFITM2, IFITM3, IFNG, IFNGR1, IFRD1, IKZF1, IKZF2, IL16, IL18R1, IL32, IL6ST, IL7R, INTS6, IRF1, ITGA1, ITGA4, ITGA6, ITGAD, ITGAM, ITGAX, ITGB1, ITGB2, ITM2C, JAML, JPT1, JTB, JUN, JUNB, JUND, KDSR, KIR2DL3, KLF2, KLF3, KLRB1, KLRC1, KLRC2, KLRC4, KLRD1, KLRF1, KLRG1, LAG3, LAIR2, LAT2, LDHB, LEF1, LGALS1, LIMS1, LITAF, LRRN3, LTB, LTK, LUC7L3, LYAR, MAF, MATK, MBP, MDM4, METRNL, MIDN, MS4A1, MT-CO3, MT-CYB, MT-ND1, MT-ND2, MT-ND3, MT-ND5, MT1E, MT2A, MXD4, MYBL1, MYC, MYL6, MYOM2, N4BP2L2, NAMPT, NCAM1, NCK2, NCOR2, NCR3, NDFIP1, NELL2, NFKBIA, NICOL1, NKG7, NKTR, NOP10, NOSIP, NR3C1, NR4A1, NR4A2, NUCB2, OASL, OAZ1, ODF2L, OFD1, OGT, OPTN, PA2G4, PAG1, PARP8, PCNX1, PDE3B, PDE4D, PDIA6, PFN1, PHPT1, PIK3IP1, PIK3R1, PIM2, PIM3, PKM, PLAAT4, PLAC8, PLCB1, PLEKHF1, PLEKHO1, PLP2, PMAIP1, PMVK, PNISR, PNN, PNRC1, PPA1, PPP1CA, PPP1R15A, PPP1R2, PPP2R5C, PRDM1, PRELID1, PRF1, PRKCA, PRR5, PSMA4, PSMA5, PSMA7, PSMB3, PSMB8, PSMB9, PSME1, PSME2, PTGDR, PTGER2, PTGER4, PTMS, PTPN7, RAC2, RAP1A, RASAL3, RASGRP2, RBPJ, REL, RGCC, RGS1, RGS2, RHOC, RHOH, RILPL2, RIPOR2, RORA, RPL14, RPS10, RPS13, RPS26, RPS4Y1, S100A10, S100A11, S100A4, S100A6, S1PR1, SAMD3, SAMSN1, SATB1, SELL, SERPINB6, SFT2D1, SH3BGRL3, SIT1, SLAMF1, SLC2A3, SLC4A10, SMCO4, SNF8, SOCS1, SOCS3, SORL1, SPON2, SPRY2, SRGN, SRSF7, SS18L2, SSNA1, STAT1, STAT3, STK17A, STK4, STOM, STT3B, SYNGR1, SYTL3, TAF7, TAP1, TC2N, TENT5C, TESC, THEMIS, TIGIT, TMEM123, TMIGD2, TMSB10, TMSB4X, TNF, TNFAIP3, TNFRSF18, TNFRSF4, TNFSF10, TNFSF12, TNFSF9, TOB1, TOP1, TOX2, TRABD2A, TRPS1, TSC22D3, TTC14, TUBA1A, TUBA1B, TUBA1C, TUBA4A, TUBB4B, TWF2, TXK, TXNIP, TYMP, TYROBP, UBB, UBC, UBE2S, USP15, VIM, XBP1, XCL1, XCL2, YBX3, YPEL5, YWHAB, ZBTB16, ZEB2, ZFAND2A, ZFP36, ZFP36L1, ZNF331, ZNF683, ZNHIT1, ZNRF1, ZRANB2

Column: 41467_2024_53104_MOESM5_ESM.xlsx-Figure_2-Figure_2d_Down-regulated_genes_and_enriched_KEGG_pathways_in_cholangiocytes_of_PBC_patients
Genes (26): ACE2, ADH1C, AQP1, ATP1A1, ATP2B1, CA2, CFTR, CYP2C8, FXYD2, GGT1, GPX2, GSTA1, GSTA2, GSTP1, KCNE3, LDLR, MME, PRKACB, PRSS3, SLC15A1, SLC1A5, SLC3A1, SLC4A4, SLC5A1, STEAP2, TRPV6

Column: 41467_2024_53104_MOESM5_ESM.xlsx-Figure_2-Figure_2e_Up-regulated_genes_and_enriched_KEGG_pathways_in_cholangiocytes_of_PBC_patients
Genes (29): A2M, ACTB, ACTG1, APBB1IP, C1R, C1S, C3, CALM2, CCL2, CD59, CFL1, CXCL6, CXCL8, F10, FGA, FGB, FTH1, GNAS, GPX4, MYL12A, MYL12B, NCF2, PLA2G4C, PYCARD, SERPINA1, TF, TUBA1A, TUBB, TUBB2B

Column: 41467_2024_53104_MOESM5_ESM.xlsx-Figure_2-Figure_2g_The_expression_of_cell_communication_related_genes_in_each_cell_subgroup_of_control_and_PBC_groups
Genes (20): C5, C5AR1, CCL2, CCL21, CCR2, CCR7, CSF1, CSF1R, CX3CL1, CX3CR1, CXCL1, CXCL12, CXCL6, CXCR2, CXCR4, F2, F2R, GDF15, IL34, TGFBR2

Column: 41467_2024_53104_MOESM5_ESM.xlsx-Figure_4-Figure_4i_The_expression_of_cell_communication_related_genes_in_each_cell_subgroup_of_control_and_PBC_groups
Genes (11): CD40, CD40LG, IFNG, IFNGR1, IFNGR2, TNF, TNFRSF1A, TNFRSF1B, XCL1, XCL2, XCR1

Column: 41467_2024_53104_MOESM5_ESM.xlsx-Figure_S4-Figure_S4a_The_relative_strength_of_information_flow_interaction_of_each_signaling_pathway_in_control_and_PBC
Genes (49): AGT, BMP10, BTLA, CALCR, CD40, CRYGC, CSF3, EGF, FASLG, FLT3, GDNF, GRN, HGF, IGF1, IL10, IL16, IL1A, IL2, IL4, IL6, KIT, LIFR, LTA, MIF, MSTN, NAMPT, NGF, NMU, NPR1, NPR2, NPY, OSM, PRL, PROS1, PSAP, PTN, RNASE2, SCT, SPP1, TNF, TNFRSF4, TNFRSF9, TNFSF10, TNFSF11, TNFSF12, TNFSF13B, TNFSF14, TNFSF15, VEGFA

Column: 41467_2024_53104_MOESM5_ESM.xlsx-Figure_S4-Unnamed_12
Genes (47): AGT, BMP10, BTLA, CALCR, CD40, CRYGC, CSF3, EGF, FASLG, FLT3, GDNF, GRN, HGF, IGF1, IL10, IL16, IL1A, IL2, IL4, IL6, KIT, LIFR, LTA, MIF, MSTN, NAMPT, NGF, NMU, NPR1, NPR2, NPY, OSM, PROS1, PSAP, PTN, RNASE2, SCT, SPP1, TNF, TNFRSF4, TNFSF10, TNFSF11, TNFSF12, TNFSF13B, TNFSF14, TNFSF15, VEGFA

Column: 41467_2024_53104_MOESM5_ESM.xlsx-Figure_S6-Unnamed_2
Genes (12): C3, C4A, C5, CCL2, CSF1, CX3CL1, CXCL1, CXCL2, CXCL6, CXCL8, GDF15, IL34

Column: 41467_2024_53104_MOESM5_ESM.xlsx-Figure_S6-Unnamed_3
Genes (8): C3AR1, C5AR1, CCR2, CR2, CSF1R, CX3CR1, CXCR2, TGFBR2
